Paper: PMC10943331
Source: Rummagene, which extracts columns of genes from supplementary tables. Genes are given as human symbols even where the study used another organism, and not in the table's order.

Column: skae035.nxml-Table_5-Genes1
Genes (5): IL10 CASP3 CLDN5 MUC2 ACTB
